Paper: PMC7169288
Source: Rummagene, which extracts columns of genes from supplementary tables. Genes are given as human symbols even where the study used another organism, and not in the table's order.

Column: VOP-7-71.nxml--MUC_gene
Genes (6): MUC7, MUC1, MUC4, MUC5B, MUC5AC, MUC2
